Gene lists read by software from the paper's tables and supplementary files (Rummagene). Names were converted to human gene symbols, whatever the organism studied; row order is not kept.

Genes (18): CXCL5 EN2 TCN1 CST1 HOXC11 AQP5 KRT23 BHLHA9 DKK4 KRT6B REG1A MMP7 SLC35D3 DEFA6 HOXC6 BLACAT1 REG1B SOX14
Column: 10528_2023_Article_10593.nxml-Table_2-Upregulated

Genes (18): C14orf180 DPT CFD UGT2B17 NGB PRIMA1 NPY GUCA2A VEGFD ANGPTL7 SPIB SGCG DAO BEST4 OTOP3 USH1G KRT24 GUCA2B
Column: 10528_2023_Article_10593.nxml-Table_3-Downregulated

Paper: PMC11289010
